Paper: PMC10296881
Gene lists read by software from the paper's tables and supplementary files (Rummagene). Names were converted to human gene symbols, whatever the organism studied; row order is not kept.

Column: diagnostics-13-02088.pdf-5-3_TAIL_Partners
Genes (5): AHCYL1 BICC1 CCDC6 KIAA1217 TACC2

Column: diagnostics-13-02088.pdf-6-Unnamed_1
Genes (41): ACLY AFF4 ARHGAP22 ARHGAP24 ATAD2 ATF2 BICD1 CCDC158 CCDC170 CDC42BPB CEP128 COL16A1 CTNNA3 DBP DNAJC12 EEA1 ERC1 FILIP1 GAB2 GOPC INSC KCTD1 MACF1 MATR3 MCU NEDD4L NOL4 NRAP NRBF2 PAH PAWR POC1B PXN RABGAP1L RASSF4 ROBO2 RPAP3 SHROOM3 SLMAP TACC1 TRIM8
